Source: Rummagene, which extracts columns of genes from supplementary tables. Genes are given as human symbols even where the study used another organism, and not in the table's order.

Genes (7): MMP2, MMP7, MMP9, MMP8, MMP14, MMP3, MMP13
Column: ijbsv14p0863.nxml--Unnamed_0
Caption: amino acids with highest mean binding values on each position as shown in Table **6**  Comparison with Experimental method of top average binding values on positionMMP-2MMP-3MMP-7MMP-8MMP-9MMP-13MMP-14

Paper: PMC6036742
